Gene lists read by software from the paper's tables and supplementary files (Rummagene). Names were converted to human gene symbols, whatever the organism studied; row order is not kept.

Genes (2237): PTCH1, PDIA4, RGS2, PDGFC, PMEPA1, CXCL14, CDH8, CBFA2T2, SKIL, STAT3, PGCKA1, ANKRD44, ATP2A2, RORB, ZNF329, GPX1, GAS2L3, CCNA2, SMAD1, NCAN, SMC2, TULP4, AGO3, WASF1, SNRPN, DYNC1H1, C5orf22, NDRG1, LRRC8A, CARD19, EFNB2, GNAI1, TLCD1, HBB, ADGRB3, NRAS, TESC, CTNND2, APC, NCAPD3, FAM107B, DLGAP4, LHX8, CBARP, ISL1, MAFB, LRRTM4, BRD8, SGIP1, EMX2, NREP, DCX, PATZ1, NEUROD1, NR4A1, CASK, PRDX1, SLC44A1, DDIT4, SFXN1, NGEF, CREB5, WRAP73, COX20, RGCC, ARRDC3, FAM76A, ATF7IP, THRSP, HECW1, SLC25A5, CTSD, RHOC, CALCOCO1, ACHE, PEX5, WSCD2, USP37, PTPN5, RWDD4, HSPB3, TUBB4A, CETN2, OLFM2, RBP1, SCG3, FAM181B, CASP2, IRF2BPL, NECAB2, NRSN1, MIF, PARD6A, FAU, NPAS3, CBLN2, TRIM47, TMEM9B, KATNBL1, SYBU, TMEM128, CTSZ, ZNF704, NR2E1, HP1BP3, TIMP4, GRAMD1B, FAR1, MXRA7, IGSF9, PTN, SOX9, UBE2S, RGMB, ARAP2, ZBTB20, SULF2, SOX4, PTCHD4, NEB, BCAN, TAGLN2, LRRC42, RGS20, IFI27, HECTD2, CTSO, TMEM256, IGSF11, CCND2, MGST3, DYNLL2, NME5, LHX2, MKRN3, GPR17, PSME1, OAT, LYRM9, RAI14, MYO10, TSPAN12, NTRK3, TSPYL5, BARHL2, EXOC5, SRRM2, MMD, CLMP, LRPAP1, IDH1, LGALS7, CHCHD10, TST, R3HDM1, CCDC39, PHF20L1, B3GLCT, TMEM243, PPP1R16B, ZNRF2, CSRP1, P4HB, TMEM176B, DOCK7, EDIL3, TERF1, LUZP2, VGLL4, RAC3, HMGCR, PHF21B, MCMBP, BFSP2, TGFA, MSH2, KCNH7, USP40, NECAB1, CPNE2, EPHA3, DUSP3, DCTPP1, CBX3, C1QL1, SALL3, JUNB, CNIH2, LRRN3, TMTC4, STRN, BCL11B, MFSD2A, GAMT, ZSCAN26, ANKRD12, BLCAP, IDS, EMP1, WSCD1, S100A6, PPP2R3A, COL12A1, MCM3, PDE1B, SDC3, NRIP1, AMT, TAC3, RIT2, CRYM, SUPT4H1, PHACTR1, KITLG, NFKBIA, LHX9, CYBA, GABBR1, CACNG4, GTF2IRD1, NAP1L3, MRPL52, FZD9, CA8, PLCB1, HMGN3, MAB21L1, CPLX2, PCYT2, CADM3, NRXN3, MID1, FBRSL1, BTG2, ZC3H6, PPP1R3C, RPL38, DIMT1, MAPT, PIP5K1A, GPRASP1, PLEKHB1, TSPAN18, CCNG1, NOVA2, CRMP1, PAK1, CREB1, DAB1, CKAP5, PAICS, CENPF, NASP, IL1RAPL1, CYB5A, STXBP1, PLK1, AP1G1, N4BP2L1, ANAPC15, UST, NUSAP1, COTL1, DDX3Y, GRIN3A, NAP1L5, ELAVL3, KCTD8, KIF22, TNKS, CADM2, MEIS2, CERS4, NMT1, NPTX2, DPYSL2, IGFBPL1, USP50, PTPRM, SPP1, HEXB, NDUFA5, PLXNA4, TMEM263, ATP1B1, CAMK2N2, MAP7D2, ZFAND6, PCDH10, LARP7, KIAA0408, CD47, MFNG, RERG, VGF, CDH13, GSX2, ATXN1, PTPRZ1, PSMD14, GDA, PDE1C, EPHA5, CDON, NAV1, LFNG, IGSF8, CYB5R3, RSRP1, TMEM108, ETV5, RASGEF1B, CXCL12, GNAS, KDM3A, ECH1, MT-ND4, C1QA, KTN1, IFITM2, EVI5, ACTG1, SCRT2, NOL4, TSPYL4, KIF2C, DLX2, NEK7, ADHFE1, NPPC, FADS2, CHGA, IFITM3, CDK2AP2, NSG1, BACH2, PDGFA, CELF4, ACOT1, SIRT6, CD24, RANBP6, CHST2, VIT, MSH3, LPIN1, GSTP1, DCLK1, CELF3, PRUNE2, MFGE8, CUX1, SACK1D, PIK3IP1, C5orf24, GLG1, FIGN, GAS2, KIF5A, MGLL, NKAIN3, CA10, C3orf70, CXXC4, NFASC, CDC42EP3, EFHD2, BPGM, XBP1, RBM3, FSTL5, CEND1, ARRDC4, WNK1, GRIA3, GABRB1, MSANTD3-TMEFF1, PBX1, NOTCH2, YWHAZ, ZNF536, RIIAD1, GFOD2, OGT, NIM1K, NEUROD6, WLS, NECAB3, WDR76, BOLA2, USP7, ITPR2, FRAT1, TFAP2C, CADPS, CAMKV, PAN3, CSPG4, DYNC1I1, SLBP, MYT1, DYNC1I2, GJD2, PTPRG, ACLY, SDF2L1, HTR3A, INSM1, SETBP1, FXYD1, PLPPR4, SEZ6, PDIA3, ALKBH1, B4GALNT1, NHLH1, PPIB, THTPA, KIFAP3, ABHD8, RRAGD, PKN2, REST, SETD1B, SOX5, KIF20B, PHF6, FRRS1L, FOXP1, MLF1, RAB3B, CELF2, SYT5, VEZF1, CSRP2, STC1, GTF2A1, HNRNPA2B1, YME1L1, CDCA3, CAMSAP2, TSC22D1, ACVR2A, GNG2, RLBP1, SPRY2, C11orf96, LIMA1, WTAP, LLGL1, TSHZ2, PCDH11X, FEZF2, SYNE2, FBXO3, H1-0, ARHGAP21, CLDN3, ATCAY, PTS, PRDM16, DYNLRB2, PSAT1, OGFRL1, CLU, SHKBP1, DMTN, TCF7L2, RAB3C, ID4, CLDN5, ELAVL2, FRMD4A, CDH10, DIABLO, DENND1A, PHLDA1, BEND4, LSM7, SLC16A7, FUT9, KAT6B, ABHD3, SHB, DPYSL3, AFF3, NKX2-2, RGS12, YOD1, ZBTB38, GLRX, SLC7A11, MT1A, DTNA, RPS3A, DUSP1, ASRGL1, ASH1L, GPC4, THAP3, FUOM, CKS1B, AFAP1, PIK3R1, PTP4A2, MDGA2, ZDHHC20, FCHSD2, MLLT3, SPINT2, SLC15A2, TNFAIP6, EMX1, SATB2, USF1, PCNA, TMF1, OSBPL1A, FOSB, HINT2, ARL4D, FAM171B, PGM2L1, WNT5A, SNAP91, SHANK1, LRRC4C, USP1, DLX1, SNX7, ARX, NDUFV3, IGF1R, WDR70, SIK2, GRN, VEPH1, HPCAL1, PAIP1, KCNIP4, RALGPS2, PITPNC1, CALR, METRN, STIM2, PRNP, HES5, CRLF1, SEMA5A, UBE2E3, SCAMP1, KCNN2, DNAJB9, AURKB, CSDC2, CPNE5, CIT, LY6E, CELSR2, HEPACAM, EMP2, CBX5, CHST10, PCSK2, CADPS2, CBFA2T3, NEIL3, IST1, ARGLU1, PEX2, TAX1BP1, PGRMC1, SPC24, GLUD1, PAQR7, MLC1, ZIC1, GAS7, KRT1, CD200, DUT, SATB1, NKX2-1, FOXO3, CCDC112, SFRP1, BIRC5, RNF150, GDAP1L1, MKI67, PLXNA2, CARHSP1, SLC1A6, INPP4A, ITPR1, BTBD17, TALDO1, CNIH3, UPP2, TSPAN9, ANP32B, CAMK2N1, FRMD4B, TEAD1, LIMCH1, HMGB2, JUN, THRA, IFT74, DUSP10, MFAP2, PPP1CB, NETO2, CALN1, THSD7A, ZNF560, ETV1, GABPB1, CTSS, RCOR2, HSPA12A, CDCA2, COL9A3, PTPRF, CCND1, NDP, CIRSR, RBM4B, LRP4, MLLT11, PLVAP, CLSPN, ZMAT3, REV3L, IER5, CDK6, FAM114A2, DDAH2, NCSTN, RXRG, TMEM130, NDE1, ENC1, PTPRE, ALCAM, TP73, GRIA2, TAF13, ARL14EP, LIMS2, TNFRSF21, ABHD4, AGTPBP1, PRSS23, SMARCD1, SAT1, TAF3, PLPPR5, BCL7C, NEFL, MTUS1, NRN1, CDR2L, UBE2QL1, ROCK1, DDX42, GABRA3, CENPA, ATP2B2, C1orf122, GALNT13, LY6H, SEMA4B, KIF11, JPH3, B3GAT1, SEZ6L2, LCORL, SCOC, CLSTN1, PIM3, NPHP1, HOMER2, RAMP3, ALDOC, KDM5A, SLC17A6, VCAN, PGLS, C12orf57, S100B, CDC25C, ALKBH2, PCP4, CHST1, NDN, PYCARD, HBP1, YPEL3, PDE4B, HSPA4L, ZSWIM6, CNRIP1, FDPS, MBIP, EHD3, NDRG2, ASIC2, ZFP36L1, TMEM132C, LMO4, MAPK6, SLC3A2, MRPS9, UBE2C, ARL4A, FAM20C, EIF5B, NT5DC2, CENPC, PSRC1, KCTD12, PCDH19, LGALS1, LRP8, INHBA, FKBP15, ZIC3, BRAF, TMSB10, TNS3, KIF21A, CDKN3, MARCKS, VIM, MPZL1, PPP1R14C, MYO1B, CA2, PODXL2, AGT, RPL36, BBC3, CAMSAP1, B3GAT2, EML1, RIOK1, MAGI2, RAMP2, UGDH, CRABP2, STMN3, GJC3, TNRC6B, NR2F1, RBM28, RAB33A, AMER1, EMC7, LRRC7, MSANTD4, RANBP1, PARD3, SSBP2, MGA, HSF2, LPAR6, ZBTB35, ID2, SMARCA1, MAP2, CDKN1B, ST7, RORA, ARL6IP1, REEP5, SHISA2, PAK3, GABRG2, SST, PLLP, POU2F1, CEP112, CHMP2B, PMM1, WDR1, CHST8, TMEM176A, SPC25, NFIX, REEP3, ST6GALNAC5, POU3F2, NTF3, HIF1A, PCM1, ZFP57, SNCA, ECT2, ATP1B3, KCNIP2, CD63, RCN1, C15orf61, HTRA1, TFDP2, TM7SF2, REEP1, CBFB, ILK, TCF19, SYCE2, F2R, TUBGCP4, MVB12B, GABBR2, MDK, ENPP6, DBNDD2, SLAIN2, APBB2, ZNF385B, NOS1, PTPRS, PREX1, MYCN, CLASP1, SERPINI1, SLITRK2, SASH1, ADAMTS2, CREBBP, CHL1, B2M, ST6GAL1, ITGB5, CENPM, MXD3, GFRA1, NEU4, UNG, SYT1, PPIE, KCNK1, CTSF, NEDD4, RAD21, CHRDL1, TOP2A, LUZP1, ERBB4, LDHA, SERPINF1, AFAP1L2, VCAM1, KDM5C, TRIM67, GAS1, SYT6, DUSP8, NUDC, NPNT, PRDX6, VSNL1, PTMS, HAT1, RPP25L, RSPO3, ARL6IP5, TCEAL3, USP51, LEF1, TSPAN17, PLCXD2, EFS, FOXP2, NXPH1, SOX10, YWHAH, ELMOD1, CHN2, GADD45G, WDR3, VAT1L, MFAP3, PEA15, LBR, S1PR1, SLC20A1, HAGHL, MCM2, RPS23, BHLHE41, SYN2, MTHFS, NRXN2, ELAVL4, SKA2, CHD9, UBE2M, PELI1, PBXIP1, MBNL2, OPCML, UBE2L6, OSTF1, LMO7, ZWINT, FGFR1, BEND5, TUBB2B, ATP1A1, BSG, SLC16A2, APP, AK2, ADAMTS18, PHGDH, S100A1, OSBPL8, YPEL2, FJX1, APOE, NPY, SERPING1, BHLHE22, HMGB3, TPRN, ALDOA, ATP1B2, SH3RF1, ANKRD37, LSAMP, MEF2C, NEUROG2, THY1, KLF6, FAM168A, CHGB, TSPAN15, DCAF12L1, LMBR1L, EFNB3, CTR9, EPHA7, HELT, FUCA1, PRMT8, OMA1, MSL2, SEC23A, ARL6IP6, ST8SIA2, RNASEL, KLHL35, SLA, SRRM4, BTBD9, RUFY3, RBFOX1, LHX1, FOXJ1, MVD, TPBG, TMEM107, AKR7A2, LONRF2, MKRN1, CDKN2D, RAD51AP1, UCHL1, TACC1, APLP1, CDC6, SLC9A6, PCDH15, GPD1, CSPG5, RPS18, FAT4, AP4S1, ST8SIA3, CTSC, ITM2C, SNAP25, RGS4, GAD2, SLC7A10, ZC3H13, STARD3, AKT3, MIS18BP1, SEL1L3, NDUFC2, PDCD4, ABLIM1, SCRN1, CDCA8, G2E3, TACC3, TUBB4B, NRXN1, INSIG1, AMOTL2, SCN3A, ME2, CCNE1, USP29, CHORDC1, CD302, FABP7, PRC1, FAM204A, CA14, NUCKS1, GNG12, PICALM, BTG1, EBF1, MLIP, TMPO, EBF2, CCDC34, LGMN, DLEU7, CEBPG, RPL10, DNER, SH3BGRL, DMRT3, PTGDS, MOSPD1, UNC5D, TMEM219, ARID5B, LMO3, SQLE, CCNB2, CAMK1, KNSTRN, HEBP1, SOX6, PDZRN4, DYNLT3, FECH, CDCA7, RHBDL3, NWD2, PALMD, BRINP3, IL18, AMOTL1, MSI2, EEF1A2, CHAF1A, TEAD2, SLC6A1, CCDC85A, PAK4, DTNBP1, GOLIM4, SCN3B, MGARP, ELN, NECAP1, BUB1B, RACGAP1, LAMP2, NTM, ABCA1, ZIC4, NHLH2, SLC22A17, KHDRBS2, VRK1, PRDM8, FYN, NTRK2, NOTCH1, NRGN, GNB4, GABRG1, MIA, DYNLL1, PURA, CDKL2, CAMK2D, MAG, RPL23A, PAM, NDNF, GNB1, ENO1, GSTO1, GPC5, CTSL, MYBL2, SLIT2, CKS2, RHOB, DBX2, TTYH2, EGFR, CKB, UBALD2, TMEM39B, MTF2, RPS15A, TAF2, PDIA6, PRDX4, SYT4, SPTLC2, FKBP1B, CDV3, KPNA2, PCDH9, HELLS, ITM2B, GSE1, TMEM229A, SYNPR, AP3S1, PTPRK, SLC1A5, S100A10, CYTH1, CENPQ, SHTN1, SRM, CPQ, ZFHX4, CACNG2, MMP14, EPB41L2, AZIN1, SLC38A3, TANK, SPARC, PPM1H, ACTL6B, EIF1B, SHCBP1, GAS6, CUX2, BTBD3, RGS17, TAF7, SPOCK2, EXTL2, PMP22, SLAIN1, KIF20A, JAKMIP1, SRRM3, HBEGF, ALKBH5, TPD52, CLIP3, DUSP26, ACSS1, SIVA1, CENPE, NEGR1, LHX6, IGFBP5, CALD1, GUF1, VAT1, RND2, PCSK1N, LINGO2, ZNF24, SCRG1, KCNA2, DUSP6, GSX1, PIANP, SCG2, SESN3, PRPF8, PDZRN3, TOX2, PPP1R1B, BBX, PCDH17, AMZ1, DPP10, SEMA6D, CKAP4, ATF5, DKK3, SPOCK1, MMP17, CCNI, RND3, FDFT1, SLC25A36, EPCAM, PON2, EXO5, TSPAN13, MEX3B, LRRN1, NFIA, RPS26, TMCC2, TMBIM6, TMEM47, WDR89, KLHL13, CRIP1, MCM7, EGR1, KDM6B, RPS27L, HSP90B1, NKTR, RFFL, DOK5, GATM, RASGRP2, PPP1R9A, GPX3, RAB2B, CALB2, SMARCD3, GLUL, LZTS1, TBR1, HES1, LYRM4, GNG3, PPP1R14A, TTYH1, CNTN2, FN1, TCF12, EML5, CLIC4, TTC28, TOX3, GNG7, LIX1, HMGN2, OARD1, TRAF4, SH3GL3, IFNGR2, ITM2A, AKAP7, NCAM1, PSAP, MN1, RAPH1, LRRIQ1, DENND5B, MCTP1, PHYHIPL, MSRA, XPR1, UVSSA, LCAT, MCU, RPRM, NDUFA3, SPOCK3, TENM3, PNRC2, CST3, EFNB1, STAM2, NPAS4, FKBP9, RMI2, ANO10, HAUS2, FGF13, NTSR2, G6PC3, MORN2, AP1S2, ZBTB2, TPM1, LIG1, TUBB3, NUCB2, NEUROD2, KCNIP3, PPP1R10, TLE4, KMT2D, TSPAN6, CRIP2, UBL5, FXYD7, ABR, CHD2, NRP2, TCF4, DHRS3, TTC4, RBMS1, SLC1A2, CACNA2D1, QSER1, TGFB2, RWDD3, DMRTB1, MFAP4, CXADR, LPAR1, RPS27A, C1QB, NKD1, MAPRE3, SLC1A1, SLC32A1, UBAP2, RPS28, PLD3, LRPPRC, ARHGDIG, ACAA2, GRIA1, CHD4, TSPYL2, TIPIN, GSTM2, PDPN, CCNB1, SVIP, CDK1, MPPED1, CHIC2, ASPM, SLC30A10, CEP290, CDK12, CDH4, EMID1, PFN2, TREM2, NXT2, NFYB, GNAI2, CGGBP1, KLF3, NSG2, TMEM255B, BAIAP2, SLF1, TNC, ZNF608, IGBP1, TSPAN14, SDF2, PRR15, CACNA2D2, LHFPL3, MYL6B, RUNDC3A, NR3C1, UBC, CCDC80, MGAT4C, CTSB, GM2A, SNX10, ZDHHC2, PGAP1, HUWE1, KCND2, RUNX1T1, PKIB, GINS2, ANK3, DLL3, HES6, ACOT7, KCNB2, CDO1, SERPINH1, CKAP2L, MGST1, ADGRL3, CAMK4, LRRTM3, MAP1B, EPN2, DDIT4L, FOXG1, CAMK2B, GFAP, TRIM32, CDK17, ATP1A3, RPL35, POU3F4, METTL3, ST8SIA4, THSD7B, CITED2, HSP90AA1, ZKSCAN1, PRMT2, EFNA3, DDX21, ENTPD2, DLGAP5, KLF9, BCAR1, CIRBP, PPP2R2C, PRIM1, EHD1, RSPO2, SQSTM1, MEIS1, RANGAP1, TMEM123, SLC18A2, FAM53B, ISOC1, NXPH4, AUTS2, SERTAD4, TMEFF2, TYMS, MAF, ALDH1L1, ACSBG1, FTH1, PDS5A, FHOD3, CCDC88A, ARC, DDAH1, FAM110B, SNRK, RARRES1, GSK3B, RGS16, SP9, LYPD1, ADCYAP1R1, SHISA8, KCNIP1, RBFOX3, SFXN5, BCKDHA, ZHX1, FCER1G, OLA1, CCSER2, ANKHD1, PDE1A, SMPDL3A, BGN, POU3F1, TMEM178A, IGSF3, BORCS7, RSF1, NCAPG, CFAP97, ARHGAP31, CSMD1, HMGCS1, RALYL, POGK, MYO6, CRELD2, SLC6A15, ADORA2B, CBS, TIAM2, NXPH3, C10orf143, SERINC3, GPR88, AVL9, MCM5, RABGAP1L, YPEL5, GAD1, ANGPT1, MT-ND4L, CCL27, TRPC4, MRPS11, CUL4A, ACSL3, RPL13A, NUAK1, IMMP1L, RAB8B, DEK, TOB1, SLC24A5, MATN4, TPPP3, LGI1, CTNNA2, BNIP3, ST13, C6orf62, SYNDIG1, ECEL1, SOX11, AQP4, PLA2G7, SEL1L, TMEM245, FAM133B, PLS3, CRYAB, PRR13, CREBRF, NFIB, ZNF503, ATAD2, JMY, OLIG2, DUSP15, TPI1, PPARGC1A, SP3, SLC39A12, VSTM2A, INO80B, KCNQ3, AIMP1, HMGN5, MTHFD2, EBF3, PDGFRA, KDM5D, SPATS2L, CTTNBP2NL, GLIPR2, OLIG1, C1orf21, SPHKAP, L1CAM, INCENP, HMMR, CDK2AP1, RBMS3, TRIL, ACSL6, ANKRD6, TAOK3, SIX3, MCL1, WNT7B, CHAF1B, TFAP2D, TMEM100, RHCG, TMEM158, PPP1R14B, SENP7, C14orf132, RIC1, FAM110A, DCLK2, TGIF1, TBL1X, PHLDA3, HBA1, ZNF467, PRKAR1B, SEMA6A, KLF7, SYNDIG1L, APPL1, NAV2, SYNGR1, BRINP1, KCTD4, ATL1, PTPN4, EOMES, ARPC1B, POR, RANGRF, TPGS2, CNTFR, CXXC5, CALB1, SV2A, CHD7, FBXO5, FOXP4, SORBS2, CYGB, LXN, CNN3, HACD2, CAV2, DIS3L2, DCAF17, PIM1, JADE1, ESCO2, ID1, BUB3, WHRN, NKAIN4, RPP25, FBXW7, DPYSL4, CD81, TEX9, B3GNT5, ZNF606, IKZF2, DLGAP1, PPFIBP1, UBN2, CNTN1, CELSR1, FLRT3, GNAL, DNAJC9, RELN, BCL11A, BLVRA, DTD1, SLC1A3, HS3ST1, DNAJC15, CSMD3, ATP1A2, LMO1, CENPL, NBEA, ANKRD35, PTPRD, KCNK2, SNCAIP, KLF13, RPS12, RAB6B, ANXA2, RASL11A, NEFM, PARVB, GRSF1, BAZ2B, PXDC1, DPYSL5, SUPT16H, SORL1, SHISA4, TYROBP, TSPAN7, GPR37L1, UQCRB, TUBB6, UACA, JMJD1C, CPSF2, ZDBF2, TIMP3, TENM1, KDM7A, CPE, TCP11L2, JAM2, POU3F3, ZFHX3, CADM1, ID3, RAP2B, EPHB1, RBM15, PEG3, TMED7, SOX2, REM2, DOK4, FRAT2, MXD4, CDH2, RAI2, NCALD, PIF1, LHX5, KANSL1, NEO1, PID1, CD9, ODC1, GPR27, FNTA, TMEM44, STX7, LGI3, UTY, MYT1L, AHI1, CMTM5, MMD2, SEC11C, FAT1, BMP4, PPP1R1A, ZNF579, CCNG2, ZBTB18, ASS1, CLVS1, DPF1, HPCA, SLC6A11, DCT, MAPK3, CRIM1, PCDH7, MPV17L2, MAPK10, IGFBP3, VPS13D, PPP2R1B, ITSN1, FXYD6, RPL39, ADAM9, OSBPL6, CCDC136, LATS2, KIF21B, PRSS12, SMIM19, GRP, ADGRL2, DHFR, ABRACL, EFNA5, SAFB2, GRINA, TSHZ3, NLGN3, PGPEP1, DTL, S100A16, EMSY, MAGED1, MAP2K6, PLEKHO1, RRBP1, SOX8, IER2, DLX6, KBTBD11, PAX6, SPACDR, LDB2, DLL1, TGFBR1, MAML3, RFX4, BCL7A, CALY, CNP, GPC6, NELL2, PRKAR2B, E2F1, ROBO2, ADORA2A, NUF2, ENPP2, PIDD1, ANP32E, MMP16, RDM1, TUBB2A, ATP9A, CLSTN2, CORO1C, LSM2, P2RX5, AEN, PLA2G3, ANKS1B, CENPW, ZCCHC12, TTR, C11orf87, WDR6, LRFN5, SMOC1, PNCK, FGFBP3, KIF18A, EPHB6, BMP7, AHCYL2, EPS15, TSC22D3, IP6K1, CCNO, FABP5, RAB3A, GIT2, GRID2, SPARCL1, FAM124A, PSMG3, CLYBL, POGZ, CDC20, NLGN1, PTX3, ELOVL7, ZCCHC18, AK1, ARPP21, ZMYND8, CHD6, MIF4GD, RPA2, STX1A, HIVEP2, ADCY1, ATG14, PLPP3, RTN1, ADO, SOX1, C1QC, TUBA1C, PBK, RPL22L1, TK1, PRKACB, FUNDC2, DBI, BRINP2, PKIA, CMAS, KIF23, SLCO1C1, IRF2BP2, LOXL1, GABRA5, MT3, TP53I11, MARF1, DHRS4, TIPARP, ATP6V1G2, NRP1, FNDC3B, AKAP8L, GLTP, PRP4K, ANK2, ATP2B4, JUND, GATAD1, ARHGEF26, CHD3, NNAT, NUDT4, CEP55, DSCAM, VTN, ZIC5, CLDN11, KIF15, DUSP14, METAP1D, ORAI1, QPCT, UNC5B, MRO, NCOA1, ZNF703, CALM3, HERPUD1, LBH, BCL2, TNR, FZR1, VANGL2, NOL8, TUBA1B, PPP3CA, CAV1, RRM2, PBX3, KANK1, SERTM1, ANKRD39, SERPINE2, RBM10, GLRA2, ECHS1, ITPK1, LPL, FRMPD3, EIF1, SERP2, SAPCD2, RPS20, FOS, HIVEP3, CCK, DAAM1, CDK14, IGFBP4, CDKN1A, OLFM1, DPP6, COX6B2, EPHA4, SLC4A4, AGL, IGFBP2, TOPORS, KIDINS220, ATP2B1, RARB, XPO1, NSDHL, CNR1, KDELR2, FBXO2, SOBP, LRP1B, ROBO1, UBAP2L, MPPED2, PDLIM4, HSPA5, ZEB2, CHD5, EHBP1, GKAP1, UNC5C, SSTR2, ELOVL6, SAG, NCAPD2, SOCS2, FABP3, HJURP, ELMO1, ARPC1A, ARMCX1, FAM163B, ARHGAP20, MIMS2, FAM174B, CRNKL1, TCF3, SP8, SLC27A1, B3GALT2, AKAP9, UGT8, RNF182, RBM24, SRGAP1, CDH12, RGS7, IGSF21, NRCAM, ISLR2, ARID4B, NOVA1, DACT1, REXO2, FKBP2, PPP1R18, SMC4, AP2A1, CLIC1, PTPRO, NRG1, EEPD1, KHDRBS3, FHL2, INA, CCNE2, SYP, S100A11, SLC39A1, RCAN2, PLEKHF2, ZEB1, DYNLT1, TRIM9, CAPNS1, BIRC6, PCDH8, F3, CSPP1, MCM4, KLF4, PROX1, ETV4, VLDLR, SPON1, DGCR2, FAM3C, NCKAP1, CNTNAP2, MCM6, NMRAL1, FAT3, MYRF, RESP18, TNRC18, NOL4L, DNM3, A2M, BPNT1, FOXRED2, GPM6A, NEK6, CA11, FMO1, SGK1, MICU3, RPS2, PLK2, GABRA2, SHROOM2, ARL4C, TCEAL6, CLDN10, SIRT2, PDE10A, ACVR2B, MYEF2, GRIN2B, DLX5, TSPAN4, GRM5, GIPC1, VAV3, BICD1, TOX, SNCB, ARHGEF39, SEMA3C, IDI1, ATP6V0E1, GPM6B, GPC1, LYPD6, TENM4, ITGB1, ST6GALNAC6, SH3GL2, SEMA7A, ENPP5, DOCK10, ENHO, PHF23, ANAPC13, GPR85, MEST, SAMD3, LINGO1, MACROD2, ARHGAP5, CYFIP2, SON, CACNA2D3, ABHD2, MTCH1, TBCA, TFAP4, ACTR3B, ANKRD11, SHD, MAD2L1, TENM2, GAP43, HAP1, GNAZ, ZMYM2, CRTC3, DCTN4, CALM2, KIAA1217, PXYLP1, PDE4DIP, GPX8, MYCL, S100A13, ITCH, TNFAIP8, CDT1, ITFG2, DERL1, CAMKK2, APLP2, MT-ND2, NUDT10, GDF5, FLRT2, ING1, IGDCC3, RBFOX2, NFAT5, PLEKHA7, PPP2R2B, SYT16, PTK2B, FZD1, CLASP2, ST3GAL5, HAPLN1, SLC25A18, ST18, GFPT1, DNM1, SNRNP48, CPNE4, LTBP1, CCDC28B, ARHGAP11A, MAP1A, ZNF292, ABCG1, PRRC2C, EPC2, ZNF358, C1QTNF4, CD151, LAPTM4A, ADGRG1, DACH1, SMIM18, RGS5, NRARP, ELOF1, TLE1, SMIM10, GOLT1B, KIF1B, MSMO1, CASKIN2, RGS10, ZNF365, TTC9B, NPAS1, PNOC, SMPD3, GRM3, CYP51A1, NR2F2, BCAS1, C12orf75, STAG1, ITGB8, SLC1A4, PRKCQ, SPTBN1, MTSS1, STMN2, ANXA5, POU2F2, PLPPR1, SPSB4, TNIK, HS6ST2, CDKN1C, RAMP1, CALM1, NFKBIB, NDRG3, CNKSR2, CYSTM1, MANF, EDNRB, TPX2, SFRP2, CDKN2C, TRIM2, PRKCB, ABHD17C, PROSER1, MCIDAS, RPGRIP1, PNKP, AIF1, CKAP2, RAD51, SYNGR3, ACADL, STMN4, PRKCE, SMARCA2, PLAT, TSHZ1, BEND6, TXNIP, EZR, PLXNB3, STAU1, LDHB, FAM111A, NAV3, PNISR, DMRTA2, BSDC1, TAGLN3, CDK5R1, ASCL1, MBP, INSM2, CIB2, TMEM163, NSRP1, DBNDD1, DNAJB5, CTTNBP2, TRIB2, PPFIA2, ZNF175, TEKT1, SH3KBP1, PLP1, NES, SH3BP5, AURKA, CRYBB1, RAN, LMCD1
Column: vdaf016_suppl_supplementary_table_s5.xlsx-Forebrain-Gene

Paper: PMC12046312 (part 2 of 3)
